Source: Rummagene, which extracts columns of genes from supplementary tables. Genes are given as human symbols even where the study used another organism, and not in the table's order.

Genes (6): CD69, FCGR3B, KIR2DS1, KLRK1, NCAM1, PTPRC
Column: mmc1.pdf-13-Antigen

Paper: PMC13813086
